Paper: PMC10008571
Gene lists read by software from the paper's tables and supplementary files (Rummagene). Names were converted to human gene symbols, whatever the organism studied; row order is not kept.

Column: 41467_2023_36922_MOESM5_ESM.xlsx-NGS_TC_patients-Unnamed_3
Caption: tumor (P), lymphnodes (Ly) and lung (Lu) metastatic lesions, generated by orthotopic injection of D**2**  Supplementary Data 2
Genes (31): ALK, APC, ATM, BRAF, CDKN2A, CTNNB1, EGFR, ERBB2, FBXW7, FGFR1, FGFR3, GNAQ, GNAS, HRAS, IDH1, IDH2, JAK2, KIT, KRAS, MET, MPL, NOTCH1, NRAS, PIK3CA, PTEN, RB1, RET, SMAD4, SMARCB1, TP53, VHL
